Gene lists read by software from the paper's tables and supplementary files (Rummagene). Names were converted to human gene symbols, whatever the organism studied; row order is not kept.

Genes (35): MSH6 TMEM81 AJUBA PRPH NLRC5 MAPK13 CIZ1 ANKRD11 ZFYVE27 NFASC WWP2 GFOD1 TDRD1 PCLO SDAD1 SLC9B2 BAAT LYSMD4 HCAR2 HOXA9 AMER3 DUSP29 HLA-DRA SLC7A6 SGO2 NFAT5 BLTP3A TEC PPP4R3A MRPL30 TTN PLPP3 MCRS1 METTL25 FAT3
Column: gi-23013-Supplementary-Table-1.pdf-0-Gene
Caption: of 124 genes were significantly identified in KIRC patients with ANK3 mutations (Fig. 4C, **Supplementary Table 1**)  List of mutated genes that were significantly enriched in kidney renal clear cell carcinoma patients with ANK3 mutations (cBioPortal database)

Genes (46): REV3L UNC13B TRIM51 ZNF687 CACNB1 FERMT3 TNC HPS5 POLG GTSE1 SLC8B1 COL14A1 DNAJB11 FLT3 POLE HECW2 DLG5 HUS1 INTS11 ATP8B1 FNBP1L MYH8 BIN2 ZBED4 AHNAK2 DNM1L CIMIP2B CELSR2 SLC7A13 PTGFR ATXN2 CFAP61 ZC3H13 DTNBP1 CASQ1 DIO2 NCAPH2 KIRREL1 GRK3 PDE4C DDI2 FMNL3 PLEKHA6 SPAM1 ERBIN ADORA2A
Column: gi-23013-Supplementary-Table-1.pdf-1-NPR2

Genes (40): FAT4 TIPE3 DIS3L UROD ENOSF1 CFAP299 SPNS2 ZGLP1 VIM TSPAN11 OR4L1 BAG1 MBOAT1 SNAPC5 DTX3 METAP2 EXOSC6 PDLIM1 MAPK7 GLO1 TNFRSF9 CLEC18A MPV17 THTPA HOXC11 SLITRK6 RSAD2 ZNF215 TULP1 NQO1 CLEC18C GRK4 ZNF358 DDX19B ADA2 DPCD LZTR1 UBXN10 ACVR1 DMAP1
Column: gi-23013-Supplementary-Table-1.pdf-2-TCERG1L

Genes (28): STX3 BKGD FBXL5 GALK2 ACADM MICU1 MMUT PANK1 FRMD3 EHHADH SLC27A2 MAP7 ANKIB1 CLCN5 TBC1D19 PDZK1 HIBCH LRBA SNX4 CD2AP HSDL2 GK PLS1 MOB3B FBXO3 COX15 GAREM1 SGCB
Column: gi-23013-Supplementary-Table-2.pdf-0-Unnamed_1
Caption: ANK3 in KIRC development and progression. A list of these genes is provided in **Supplementary Table 2**  List of the top 50 genes that were positively correlated with ANK3 in kidney renal clear cell carcinoma (GEPIA2 database)

Genes (18): OSBP CPT2 SNX29 PATJ TMEM170A SHLD2 PTAR1 TRPM3 ABCD3 CDC14B KIAA1958 NBR1 DMRTA1 DAB2 TRMT1L TTC19 DDAH1 VWA8
Column: gi-23013-Supplementary-Table-2.pdf-1-GIPC2

Paper: PMC10326534
